Paper: PMC4491426
Gene lists read by software from the paper's tables and supplementary files (Rummagene). Names were converted to human gene symbols, whatever the organism studied; row order is not kept.

Column: 13048_2015_Article_171.nxml--Genomic_profile
Caption: interaction effects on clinical outcome by applying the survival analysis described in Methods. Table **3**  Top 10 gene pairs for each genomic profileMYO3AZC3H14DNMBPTHBS1PCDHB5TTPALNUAK1KRT23FBXW8IDESNRPB2WSB2TAOK3TESCPEBP1F2RL3TMEM129YTHDC1PTHLHDYRK2NRTNZBTB1
Genes (21): SYT8 AK1 SNRPB2 MCM3 KIF16B ENSA FOXL1 PEBP1 ARHGDIA CCM2L IL23A FOLR2 CRYAB FBXW8 MFAP4 NOS1 CMBL CYTH3 CAND1 CDH8 CYP39A1

Column: 13048_2015_Article_171.nxml--Gene_pair
Genes (22): ZC3H14 TAOK3 TTPAL PCDHB5 FBXW8 MYO3A NUAK1 DNMBP ZBTB1 THBS1 SNRPB2 IDE NRTN KRT23 WSB2 PEBP1 PTHLH TESC YTHDC1 DYRK2 F2RL3 TMEM129
